Paper: PMC11640239
Gene lists read by software from the paper's tables and supplementary files (Rummagene). Names were converted to human gene symbols, whatever the organism studied; row order is not kept.

Column: cancers-16-04095.nxml-Table_1-Sirtuin; cancers-16-04095.nxml-Table_2-Sirtuin
Genes (7): SIRT1, SIRT2, SIRT3, SIRT4, SIRT5, SIRT6, SIRT7
